Source: Rummagene, which extracts columns of genes from supplementary tables. Genes are given as human symbols even where the study used another organism, and not in the table's order.

Genes (40): ADAMTS2, AMBP, ANK3, BTBD3, C7, CARD11, CCDC178, CDH13, CDH3, CDH8, CFH, CNTNAP5, DCST2, DYSF, FNDC1, IFT52, IRAK2, KLF16, LMNB1, LRRC8B, MKRN1, NMNAT3, PALLD, PCDH15, RBM47, RBP4, S100Z, SARM1, SGPL1, SLC25A26, SLC2A2, SORL1, TIAM1, TLCD4, TRPM3, TSBP1, UGT1A4, USP48, WDR25, WNT7A
Column: 12890_2024_3013_MOESM2_ESM.docx-1-Gene

Paper: PMC11046857
